Paper: PMC10104878 (part 98 of 99)
Source: Rummagene, which extracts columns of genes from supplementary tables. Genes are given as human symbols even where the study used another organism, and not in the table's order.

Column: 41419_2023_5788_MOESM4_ESM.txt--Unnamed_228
Caption: combining the ARACNe inferred TF targets and the TF target database (ARACNe_hTFtarget_combined, Supplementary Table **S3**)  Supplementary Table S3
Genes (10): NDUFS8 TRIP10 TRAPPC1 EIF3L ZNF622 TJAP1 MMP15 ZNFX1 GPR161 C11orf58

Column: 41419_2023_5788_MOESM4_ESM.txt--Unnamed_229
Caption: combining the ARACNe inferred TF targets and the TF target database (ARACNe_hTFtarget_combined, Supplementary Table **S3**)  Supplementary Table S3
Genes (10): RNF14 REV1 ANPEP NEO1 RAC2 N4BP1 PLEKHA4 MPZ RPL23 SF3B1

Column: 41419_2023_5788_MOESM4_ESM.txt--Unnamed_230
Caption: combining the ARACNe inferred TF targets and the TF target database (ARACNe_hTFtarget_combined, Supplementary Table **S3**)  Supplementary Table S3
Genes (10): TNPO3 NFIX RPS6KA1 NR3C1 CPSF3 MST1R RAB26 MAD2L1BP RNF213 FGR

Column: 41419_2023_5788_MOESM4_ESM.txt--Unnamed_231
Caption: combining the ARACNe inferred TF targets and the TF target database (ARACNe_hTFtarget_combined, Supplementary Table **S3**)  Supplementary Table S3
Genes (10): FUS NFKBIB ABCE1 ARHGAP9 CXCL16 RPL11 TLR1 NFATC2 PEX1 PLPPR2

Column: 41419_2023_5788_MOESM4_ESM.txt--Unnamed_232
Caption: combining the ARACNe inferred TF targets and the TF target database (ARACNe_hTFtarget_combined, Supplementary Table **S3**)  Supplementary Table S3
Genes (9): UBE2A TMSB10 HNRNPC PXN PIK3C2B RASAL3 LCLAT1 ODF1 NFRKB

Column: 41419_2023_5788_MOESM4_ESM.txt--Unnamed_233
Caption: combining the ARACNe inferred TF targets and the TF target database (ARACNe_hTFtarget_combined, Supplementary Table **S3**)  Supplementary Table S3
Genes (9): EPC2 RPS13 PANK1 SQOR CCT2 HLX OR1F1 SLC1A5 NFYC

Column: 41419_2023_5788_MOESM4_ESM.txt--Unnamed_234
Caption: combining the ARACNe inferred TF targets and the TF target database (ARACNe_hTFtarget_combined, Supplementary Table **S3**)  Supplementary Table S3
Genes (9): ARFIP1 HSPA5 RIOK3 RPL27 SUMO3 BRWD1 RAB27A NME4 P2RX3

Column: 41419_2023_5788_MOESM4_ESM.txt--Unnamed_235
Caption: combining the ARACNe inferred TF targets and the TF target database (ARACNe_hTFtarget_combined, Supplementary Table **S3**)  Supplementary Table S3
Genes (9): SIGLEC9 COPS8 RAC2 DUOX2 NPDC1 RPL34 TNFRSF1B ZCCHC4 POLA1

Column: 41419_2023_5788_MOESM4_ESM.txt--Unnamed_236
Caption: combining the ARACNe inferred TF targets and the TF target database (ARACNe_hTFtarget_combined, Supplementary Table **S3**)  Supplementary Table S3
Genes (8): RPL19 NR2F1 ATAD2B VASP BCL2A1 STT3A FN1 MSH6

Column: 41419_2023_5788_MOESM4_ESM.txt--Unnamed_237
Caption: combining the ARACNe inferred TF targets and the TF target database (ARACNe_hTFtarget_combined, Supplementary Table **S3**)  Supplementary Table S3
Genes (9): FAM178B IL1R2 EXOC6 ZAP70 JTB NRSN2 GTF2H4 RGS16 SPTLC1

Column: 41419_2023_5788_MOESM4_ESM.txt--Unnamed_238
Caption: combining the ARACNe inferred TF targets and the TF target database (ARACNe_hTFtarget_combined, Supplementary Table **S3**)  Supplementary Table S3
Genes (9): PDE6A TOR1A TMEM109 HNRNPC NUCB1 GEM C11orf58 NSMCE4A APOBEC3G

Column: 41419_2023_5788_MOESM4_ESM.txt--Unnamed_239
Caption: combining the ARACNe inferred TF targets and the TF target database (ARACNe_hTFtarget_combined, Supplementary Table **S3**)  Supplementary Table S3
Genes (9): SNRK NUCKS1 PPCDC SLC43A3 RPS3A EFHD2 ZNF678 ERLIN1 PHF7

Column: 41419_2023_5788_MOESM4_ESM.txt--Unnamed_240
Caption: combining the ARACNe inferred TF targets and the TF target database (ARACNe_hTFtarget_combined, Supplementary Table **S3**)  Supplementary Table S3
Genes (9): RPL32 RNPEP ASB2 NUDT3 TYMP KLHL36 GTF2H1 PARP16 ZNF713

Column: 41419_2023_5788_MOESM4_ESM.txt--Unnamed_241
Caption: combining the ARACNe inferred TF targets and the TF target database (ARACNe_hTFtarget_combined, Supplementary Table **S3**)  Supplementary Table S3
Genes (9): OCRL GHRL GMFB RRAS C1orf56 ABTB1 EEF1B2 LYVE1 LMNB1

Column: 41419_2023_5788_MOESM4_ESM.txt--Unnamed_242
Caption: combining the ARACNe inferred TF targets and the TF target database (ARACNe_hTFtarget_combined, Supplementary Table **S3**)  Supplementary Table S3
Genes (9): OGDH COL5A1 PIGR C2orf42 GFPT1 S100A4 MSH2 CAPNS1 RPS15A

Column: 41419_2023_5788_MOESM4_ESM.txt--Unnamed_243
Caption: combining the ARACNe inferred TF targets and the TF target database (ARACNe_hTFtarget_combined, Supplementary Table **S3**)  Supplementary Table S3
Genes (9): DET1 IGFBP4 FERMT3 PKLR OGFOD1 S100A10 NBN SNRPD2 CTDSPL2

Column: 41419_2023_5788_MOESM4_ESM.txt--Unnamed_244
Caption: combining the ARACNe inferred TF targets and the TF target database (ARACNe_hTFtarget_combined, Supplementary Table **S3**)  Supplementary Table S3
Genes (9): PATZ1 PIK3CA PLA2G1B S100A11 CREBZF ZNF207 LMF2 CEP192 MYD88

Column: 41419_2023_5788_MOESM4_ESM.txt--Unnamed_245
Caption: combining the ARACNe inferred TF targets and the TF target database (ARACNe_hTFtarget_combined, Supplementary Table **S3**)  Supplementary Table S3
Genes (9): ARHGEF1 C21orf58 RPS8 AP3B1 POLH ELP3 PLA2G15 PCBP1 CFB

Column: 41419_2023_5788_MOESM4_ESM.txt--Unnamed_246
Caption: combining the ARACNe inferred TF targets and the TF target database (ARACNe_hTFtarget_combined, Supplementary Table **S3**)  Supplementary Table S3
Genes (9): MTFR1 CCT4 TLR9 PFN1 SAT1 GAR1 MRM3 ARRDC1 PCBP2

Column: 41419_2023_5788_MOESM4_ESM.txt--Unnamed_247
Caption: combining the ARACNe inferred TF targets and the TF target database (ARACNe_hTFtarget_combined, Supplementary Table **S3**)  Supplementary Table S3
Genes (9): PLSCR1 POU2F2 SKP2 RHOT1 PCDHGA1 HSBP1 SHKBP1 ANKIB1 CXCL11

Column: 41419_2023_5788_MOESM4_ESM.txt--Unnamed_248
Caption: combining the ARACNe inferred TF targets and the TF target database (ARACNe_hTFtarget_combined, Supplementary Table **S3**)  Supplementary Table S3
Genes (9): PCDHGC3 HES6 RC3H2 TOM1 SDCBP HCCS TMEM109 RPL31 GNB1L

Column: 41419_2023_5788_MOESM4_ESM.txt--Unnamed_249
Caption: combining the ARACNe inferred TF targets and the TF target database (ARACNe_hTFtarget_combined, Supplementary Table **S3**)  Supplementary Table S3
Genes (9): MYO1E DNAJB4 ARID5A PCSK1N ERAP2 TAF7 FEM1A ING3 HES2

Column: 41419_2023_5788_MOESM4_ESM.txt--Unnamed_250
Caption: combining the ARACNe inferred TF targets and the TF target database (ARACNe_hTFtarget_combined, Supplementary Table **S3**)  Supplementary Table S3
Genes (9): INO80D MED1 LILRB3 ZNF821 NFKBIZ PEA15 PEX3 RPS29 APOBEC3C

Column: 41419_2023_5788_MOESM4_ESM.txt--Unnamed_251
Caption: combining the ARACNe inferred TF targets and the TF target database (ARACNe_hTFtarget_combined, Supplementary Table **S3**)  Supplementary Table S3
Genes (9): IWS1 ARHGAP9 PKNOX1 OGFR PEF1 ADAM8 COPB2 MTMR10 TET2

Column: 41419_2023_5788_MOESM4_ESM.txt--Unnamed_252
Caption: combining the ARACNe inferred TF targets and the TF target database (ARACNe_hTFtarget_combined, Supplementary Table **S3**)  Supplementary Table S3
Genes (9): SSB POLR3B PEX11A PLAAT2 EMP1 MTNAP1 CREB1 SIL1 CYB561D2

Column: 41419_2023_5788_MOESM4_ESM.txt--Unnamed_253
Caption: combining the ARACNe inferred TF targets and the TF target database (ARACNe_hTFtarget_combined, Supplementary Table **S3**)  Supplementary Table S3
Genes (9): COL6A3 FKBP14 DHX15 TBC1D2 TMEM115 PFN1 SGSH NUP133 POT1

Column: 41419_2023_5788_MOESM4_ESM.txt--Unnamed_254
Caption: combining the ARACNe inferred TF targets and the TF target database (ARACNe_hTFtarget_combined, Supplementary Table **S3**)  Supplementary Table S3
Genes (9): SHC1 MBD5 ADCY10 ABCC3 THAP1 PLEKHO1 EMILIN1 RCN2 TMED2

Column: 41419_2023_5788_MOESM4_ESM.txt--Unnamed_255
Caption: combining the ARACNe inferred TF targets and the TF target database (ARACNe_hTFtarget_combined, Supplementary Table **S3**)  Supplementary Table S3
Genes (9): PRLR RIF1 PADI2 RAE1 MFSD1 APOM PDCL PLXNB1 CFLAR

Column: 41419_2023_5788_MOESM4_ESM.txt--Unnamed_256
Caption: combining the ARACNe inferred TF targets and the TF target database (ARACNe_hTFtarget_combined, Supplementary Table **S3**)  Supplementary Table S3
Genes (9): CSTF2 IRAK1 UQCRQ SLC25A36 PRRG2 PARP12 CTNNBL1 PML GLMP

Column: 41419_2023_5788_MOESM4_ESM.txt--Unnamed_257
Caption: combining the ARACNe inferred TF targets and the TF target database (ARACNe_hTFtarget_combined, Supplementary Table **S3**)  Supplementary Table S3
Genes (8): ASCL3 FNDC3B RIC8B COPZ2 ZC3H15 IL6ST SLCO2B1 PODXL2

Column: 41419_2023_5788_MOESM4_ESM.txt--Unnamed_258
Caption: combining the ARACNe inferred TF targets and the TF target database (ARACNe_hTFtarget_combined, Supplementary Table **S3**)  Supplementary Table S3
Genes (9): POLR2E USP40 OTUD7B COPE LGALS8 THAP10 PSMC6 EEF1A1 NADK

Column: 41419_2023_5788_MOESM4_ESM.txt--Unnamed_259
Caption: combining the ARACNe inferred TF targets and the TF target database (ARACNe_hTFtarget_combined, Supplementary Table **S3**)  Supplementary Table S3
Genes (9): GFPT2 POLR3K SOD2 TWF2 LYAR UST WDR93 RNF13 STARD7

Column: 41419_2023_5788_MOESM4_ESM.txt--Unnamed_260
Caption: combining the ARACNe inferred TF targets and the TF target database (ARACNe_hTFtarget_combined, Supplementary Table **S3**)  Supplementary Table S3
Genes (9): EIF2S3 PGLYRP4 PPARA SP100 DHX33 TPP1 ANXA4 PRPF40A AKR1A1

Column: 41419_2023_5788_MOESM4_ESM.txt--Unnamed_261
Caption: combining the ARACNe inferred TF targets and the TF target database (ARACNe_hTFtarget_combined, Supplementary Table **S3**)  Supplementary Table S3
Genes (9): SRPRA CNN2 VAMP5 SDR39U1 SNX4 PPP1CA DYNLT1 IWS1 PTGIR

Column: 41419_2023_5788_MOESM4_ESM.txt--Unnamed_262
Caption: combining the ARACNe inferred TF targets and the TF target database (ARACNe_hTFtarget_combined, Supplementary Table **S3**)  Supplementary Table S3
Genes (9): SSR1 PRTFDC1 COL8A2 CAP1 IPO8 PPP1R10 REXO1 PKN2 RPL38

Column: 41419_2023_5788_MOESM4_ESM.txt--Unnamed_263
Caption: combining the ARACNe inferred TF targets and the TF target database (ARACNe_hTFtarget_combined, Supplementary Table **S3**)  Supplementary Table S3
Genes (9): EIF2AK2 GPRC5A DDX18 CIAPIN1 CRYBB1 LSM3 STAT1 MYORG PPP2R1A

Column: 41419_2023_5788_MOESM4_ESM.txt--Unnamed_264
Caption: combining the ARACNe inferred TF targets and the TF target database (ARACNe_hTFtarget_combined, Supplementary Table **S3**)  Supplementary Table S3
Genes (9): THAP11 MRTFA EIF3M ZC3H11A ASL PPP5C CTSB STAT3 PRPS1

Column: 41419_2023_5788_MOESM4_ESM.txt--Unnamed_265
Caption: combining the ARACNe inferred TF targets and the TF target database (ARACNe_hTFtarget_combined, Supplementary Table **S3**)  Supplementary Table S3
Genes (9): G3BP2 PSMD10 HECW2 PRKACA POLR2G FBLN5 STK10 ECE1 ZFAT

Column: 41419_2023_5788_MOESM4_ESM.txt--Unnamed_266
Caption: combining the ARACNe inferred TF targets and the TF target database (ARACNe_hTFtarget_combined, Supplementary Table **S3**)  Supplementary Table S3
Genes (9): MAP2K3 PSMD11 KIAA1614 DECR1 PRKAG2 EPHX1 CSNK1A1 TGFBI MIB1

Column: 41419_2023_5788_MOESM4_ESM.txt--Unnamed_267
Caption: combining the ARACNe inferred TF targets and the TF target database (ARACNe_hTFtarget_combined, Supplementary Table **S3**)  Supplementary Table S3
Genes (9): ZNF398 SPTBN4 TSPO HERPUD1 PRKDC COPS2 DAGLB SRGAP1 POLR3G

Column: 41419_2023_5788_MOESM4_ESM.txt--Unnamed_268
Caption: combining the ARACNe inferred TF targets and the TF target database (ARACNe_hTFtarget_combined, Supplementary Table **S3**)  Supplementary Table S3
Genes (9): SNRPB2 ZFYVE28 SBNO2 PRR14 NAGS ZNF319 TNFAIP2 SPAG9 ZNF398

Column: 41419_2023_5788_MOESM4_ESM.txt--Unnamed_269
Caption: combining the ARACNe inferred TF targets and the TF target database (ARACNe_hTFtarget_combined, Supplementary Table **S3**)  Supplementary Table S3
Genes (9): TAOK1 PLXND1 TNFRSF1B DIP2B IL1B EXOG SLC4A5 PRUNE1 LSM5

Column: 41419_2023_5788_MOESM4_ESM.txt--Unnamed_270
Caption: combining the ARACNe inferred TF targets and the TF target database (ARACNe_hTFtarget_combined, Supplementary Table **S3**)  Supplementary Table S3
Genes (9): GLE1 BAG3 PRODH2 NDUFV2 FLT3LG BEND3 C2 PSME3 TMEM181

Column: 41419_2023_5788_MOESM4_ESM.txt--Unnamed_271
Caption: combining the ARACNe inferred TF targets and the TF target database (ARACNe_hTFtarget_combined, Supplementary Table **S3**)  Supplementary Table S3
Genes (9): C5AR1 COTL1 RBAK SRPX2 PTK7 FANCM RAB3IL1 CRYZ KITLG

Column: 41419_2023_5788_MOESM4_ESM.txt--Unnamed_272
Caption: combining the ARACNe inferred TF targets and the TF target database (ARACNe_hTFtarget_combined, Supplementary Table **S3**)  Supplementary Table S3
Genes (9): TMCO4 C14orf93 TYROBP PXN CHM TXNDC9 RBMS2 RAD1 RUNX1

Column: 41419_2023_5788_MOESM4_ESM.txt--Unnamed_273
Caption: combining the ARACNe inferred TF targets and the TF target database (ARACNe_hTFtarget_combined, Supplementary Table **S3**)  Supplementary Table S3
Genes (9): VAMP4 NUDT14 HAT1 UBE2A RPS6KB1 BAX OPN1SW MUC1 RAB11B

Column: 41419_2023_5788_MOESM4_ESM.txt--Unnamed_274
Caption: combining the ARACNe inferred TF targets and the TF target database (ARACNe_hTFtarget_combined, Supplementary Table **S3**)  Supplementary Table S3
Genes (9): TFAM LAMB1 LDAH BRMS1 BCORL1 VIM RAB5C HEATR6 SLC35A2

Column: 41419_2023_5788_MOESM4_ESM.txt--Unnamed_275
Caption: combining the ARACNe inferred TF targets and the TF target database (ARACNe_hTFtarget_combined, Supplementary Table **S3**)  Supplementary Table S3
Genes (9): DCK STAG2 RP9 LRP10 CCL17 RAD23A SLC16A2 ITGA3 LAPTM5

Column: 41419_2023_5788_MOESM4_ESM.txt--Unnamed_276
Caption: combining the ARACNe inferred TF targets and the TF target database (ARACNe_hTFtarget_combined, Supplementary Table **S3**)  Supplementary Table S3
Genes (9): ZNF335 SNRPE SRR SDC2 SNRPD1 IFRD2 BLOC1S1 NAB1 RALGDS

Column: 41419_2023_5788_MOESM4_ESM.txt--Unnamed_277
Caption: combining the ARACNe inferred TF targets and the TF target database (ARACNe_hTFtarget_combined, Supplementary Table **S3**)  Supplementary Table S3
Genes (9): RAMP2 ARRDC2 SNRPD1 MAPKAPK3 SOX12 CDKN1A CDH23 EID1 NDUFC1

Column: 41419_2023_5788_MOESM4_ESM.txt--Unnamed_278
Caption: combining the ARACNe inferred TF targets and the TF target database (ARACNe_hTFtarget_combined, Supplementary Table **S3**)  Supplementary Table S3
Genes (9): RO60 GPX4 RANGAP1 CEP57 SPAST TMEM109 NONO CH25H SFRP5

Column: 41419_2023_5788_MOESM4_ESM.txt--Unnamed_279
Caption: combining the ARACNe inferred TF targets and the TF target database (ARACNe_hTFtarget_combined, Supplementary Table **S3**)  Supplementary Table S3
Genes (9): TMEM43 TIA1 SFTPC ANAPC5 SURF2 TFE3 RAP2B PRPSAP2 CYP2S1

Column: 41419_2023_5788_MOESM4_ESM.txt--Unnamed_280
Caption: combining the ARACNe inferred TF targets and the TF target database (ARACNe_hTFtarget_combined, Supplementary Table **S3**)  Supplementary Table S3
Genes (9): TOP1 LGALS3BP SURF6 SGCA CANX COL1A1 TBCA RAPGEF1 GLB1L

Column: 41419_2023_5788_MOESM4_ESM.txt--Unnamed_281
Caption: combining the ARACNe inferred TF targets and the TF target database (ARACNe_hTFtarget_combined, Supplementary Table **S3**)  Supplementary Table S3
Genes (9): PAK2 ARHGDIA TDG WNK2 RASA2 MR1 TAF4 SAP30L TP53BP1

Column: 41419_2023_5788_MOESM4_ESM.txt--Unnamed_282
Caption: combining the ARACNe inferred TF targets and the TF target database (ARACNe_hTFtarget_combined, Supplementary Table **S3**)  Supplementary Table S3
Genes (9): MRPS14 RASSF4 RFC1 SLC6A4 MYO1C IPO4 TPR UBE2G1 IGFBP6

Column: 41419_2023_5788_MOESM4_ESM.txt--Unnamed_283
Caption: combining the ARACNe inferred TF targets and the TF target database (ARACNe_hTFtarget_combined, Supplementary Table **S3**)  Supplementary Table S3
Genes (9): C17orf75 DNAJC7 SERPINA3 SNAP23 SLC6A13 TXNDC15 UBE3A RBM15B AMDHD2

Column: 41419_2023_5788_MOESM4_ESM.txt--Unnamed_284
Caption: combining the ARACNe inferred TF targets and the TF target database (ARACNe_hTFtarget_combined, Supplementary Table **S3**)  Supplementary Table S3
Genes (9): PCK2 VBP1 COX17 RBM42 MCCC2 P3H2 DLK2 GSDMD U2AF1

Column: 41419_2023_5788_MOESM4_ESM.txt--Unnamed_285
Caption: combining the ARACNe inferred TF targets and the TF target database (ARACNe_hTFtarget_combined, Supplementary Table **S3**)  Supplementary Table S3
Genes (9): AGBL2 TSNAX ITPKC ZNF12 NSD2 MXRA8 HNF1A RELA NXT2

Column: 41419_2023_5788_MOESM4_ESM.txt--Unnamed_286
Caption: combining the ARACNe inferred TF targets and the TF target database (ARACNe_hTFtarget_combined, Supplementary Table **S3**)  Supplementary Table S3
Genes (9): DYNLT2 UGCG ZNF24 CTSA CPT2 RFNG ZSCAN21 PRKAA1 HSD3B7

Column: 41419_2023_5788_MOESM4_ESM.txt--Unnamed_287
Caption: combining the ARACNe inferred TF targets and the TF target database (ARACNe_hTFtarget_combined, Supplementary Table **S3**)  Supplementary Table S3
Genes (9): CUBN ALMS1 MED7 RHOB ATP2C1 TGM1 USP7 GPR137 SERPINB6

Column: 41419_2023_5788_MOESM4_ESM.txt--Unnamed_288
Caption: combining the ARACNe inferred TF targets and the TF target database (ARACNe_hTFtarget_combined, Supplementary Table **S3**)  Supplementary Table S3
Genes (9): RNF126 THRSP QTMAN ZNF436 MRPL58 TMEM43 PTPN7 MIS12 NAPG

Column: 41419_2023_5788_MOESM4_ESM.txt--Unnamed_289
Caption: combining the ARACNe inferred TF targets and the TF target database (ARACNe_hTFtarget_combined, Supplementary Table **S3**)  Supplementary Table S3
Genes (9): ODF2 PIGF SH3BP5L NOL12 C4BPB RNF24 MT1F BCL2L1 APOL6

Column: 41419_2023_5788_MOESM4_ESM.txt--Unnamed_290
Caption: combining the ARACNe inferred TF targets and the TF target database (ARACNe_hTFtarget_combined, Supplementary Table **S3**)  Supplementary Table S3
Genes (9): COIL RPL36 APOL3 TULP2 HSPE1 S100A4 TANK TTC13 SPSB1

Column: 41419_2023_5788_MOESM4_ESM.txt--Unnamed_291
Caption: combining the ARACNe inferred TF targets and the TF target database (ARACNe_hTFtarget_combined, Supplementary Table **S3**)  Supplementary Table S3
Genes (8): CALR THAP9 CHSY1 SHC1 RPP14 NRIP1 PRKDC SRP19

Column: 41419_2023_5788_MOESM4_ESM.txt--Unnamed_292
Caption: combining the ARACNe inferred TF targets and the TF target database (ARACNe_hTFtarget_combined, Supplementary Table **S3**)  Supplementary Table S3
Genes (9): PALB2 KIN TAF10 C8G RPS17 DNAL1 HNRNPH3 TRAM2 CALU

Column: 41419_2023_5788_MOESM4_ESM.txt--Unnamed_293
Caption: combining the ARACNe inferred TF targets and the TF target database (ARACNe_hTFtarget_combined, Supplementary Table **S3**)  Supplementary Table S3
Genes (9): PSMA1 ZC3H14 UBA7 RPS24 TUT7 NUP155 UTP23 UCP3 UNC93B1

Column: 41419_2023_5788_MOESM4_ESM.txt--Unnamed_294
Caption: combining the ARACNe inferred TF targets and the TF target database (ARACNe_hTFtarget_combined, Supplementary Table **S3**)  Supplementary Table S3
Genes (9): TRIM56 TMCO1 RXRB UPK2 GORASP2 ZNF397 SETD6 EHD4 PLEKHO2

Column: 41419_2023_5788_MOESM4_ESM.txt--Unnamed_295
Caption: combining the ARACNe inferred TF targets and the TF target database (ARACNe_hTFtarget_combined, Supplementary Table **S3**)  Supplementary Table S3
Genes (9): ZNF34 CAPG VIL1 TAGLN2 BTG1 CLCC1 S100A6 CALR DYRK2

Column: 41419_2023_5788_MOESM4_ESM.txt--Unnamed_296
Caption: combining the ARACNe inferred TF targets and the TF target database (ARACNe_hTFtarget_combined, Supplementary Table **S3**)  Supplementary Table S3
Genes (9): TGDS TRIM23 RAB1B PHC2 SCAMP4 VTN CAST FBXO38 PHF5A

Column: 41419_2023_5788_MOESM4_ESM.txt--Unnamed_297
Caption: combining the ARACNe inferred TF targets and the TF target database (ARACNe_hTFtarget_combined, Supplementary Table **S3**)  Supplementary Table S3
Genes (9): HSPA4 AMPD3 SCAP ADPGK TDRD3 EIF3E UTP4 NFKBID WNT11

Column: 41419_2023_5788_MOESM4_ESM.txt--Unnamed_298
Caption: combining the ARACNe inferred TF targets and the TF target database (ARACNe_hTFtarget_combined, Supplementary Table **S3**)  Supplementary Table S3
Genes (9): SLC30A2 CASP2 ITM2C SELENOT QSOX1 RSPRY1 RELT PARP9 TMCO1

Column: 41419_2023_5788_MOESM4_ESM.txt--Unnamed_299
Caption: combining the ARACNe inferred TF targets and the TF target database (ARACNe_hTFtarget_combined, Supplementary Table **S3**)  Supplementary Table S3
Genes (9): CST7 CCDC126 SENP3 CDC42 USP9X DLAT C1orf116 CTSZ FERMT3

Column: 41419_2023_5788_MOESM4_ESM.txt--Unnamed_300
Caption: combining the ARACNe inferred TF targets and the TF target database (ARACNe_hTFtarget_combined, Supplementary Table **S3**)  Supplementary Table S3
Genes (8): MEX3A MICA STK40 CDC14B SERF2 PUS7L XPO1 HYAL2

Column: 41419_2023_5788_MOESM4_ESM.txt--Unnamed_301
Caption: combining the ARACNe inferred TF targets and the TF target database (ARACNe_hTFtarget_combined, Supplementary Table **S3**)  Supplementary Table S3
Genes (9): ADAM12 RNF135 TNFSF12 MTAP SRP72 THAP2 SH3GL1 ARMC5 ZFYVE9

Column: 41419_2023_5788_MOESM4_ESM.txt--Unnamed_302
Caption: combining the ARACNe inferred TF targets and the TF target database (ARACNe_hTFtarget_combined, Supplementary Table **S3**)  Supplementary Table S3
Genes (9): SH3GLB2 NUDT22 HHIPL2 MAP3K7 RPS6KA4 CSF1 HSDL1 DAP3 ORMDL3

Column: 41419_2023_5788_MOESM4_ESM.txt--Unnamed_303
Caption: combining the ARACNe inferred TF targets and the TF target database (ARACNe_hTFtarget_combined, Supplementary Table **S3**)  Supplementary Table S3
Genes (8): GLRX3 SLC30A4 UBXN11 COXFA4L3 MAD2L1BP SLC1A5 PCGF6 CD46

Column: 41419_2023_5788_MOESM4_ESM.txt--Unnamed_304
Caption: combining the ARACNe inferred TF targets and the TF target database (ARACNe_hTFtarget_combined, Supplementary Table **S3**)  Supplementary Table S3
Genes (9): SH3GLB1 SLC6A8 CDK2 SPPL2A CEP78 CD81 SKIC3 HDAC11 PNRC1

Column: 41419_2023_5788_MOESM4_ESM.txt--Unnamed_305
Caption: combining the ARACNe inferred TF targets and the TF target database (ARACNe_hTFtarget_combined, Supplementary Table **S3**)  Supplementary Table S3
Genes (9): TGS1 B3GALNT1 SMAD5 MORN1 UBE2V2 TCHP LPP MVP CNOT12

Column: 41419_2023_5788_MOESM4_ESM.txt--Unnamed_306
Caption: combining the ARACNe inferred TF targets and the TF target database (ARACNe_hTFtarget_combined, Supplementary Table **S3**)  Supplementary Table S3
Genes (9): VAMP8 MAGIX BLTP2 PRPF4 SMTN RPAIN HFE UBXN4 SCO2

Column: 41419_2023_5788_MOESM4_ESM.txt--Unnamed_307
Caption: combining the ARACNe inferred TF targets and the TF target database (ARACNe_hTFtarget_combined, Supplementary Table **S3**)  Supplementary Table S3
Genes (8): MMP14 USP34 SEC22B STIP1 PHF6 COL13A1 TRADD SORBS3

Column: 41419_2023_5788_MOESM4_ESM.txt--Unnamed_308
Caption: combining the ARACNe inferred TF targets and the TF target database (ARACNe_hTFtarget_combined, Supplementary Table **S3**)  Supplementary Table S3
Genes (9): LY6G6C XPO7 RIPK1 PNN ACTN4 ABCA1 NDUFA2 SOX13 L3MBTL3

Column: 41419_2023_5788_MOESM4_ESM.txt--Unnamed_309
Caption: combining the ARACNe inferred TF targets and the TF target database (ARACNe_hTFtarget_combined, Supplementary Table **S3**)  Supplementary Table S3
Genes (9): STK10 WNT5B EMG1 ACADVL BRD4 UTP4 SOX18 TNFSF10 PSME4

Column: 41419_2023_5788_MOESM4_ESM.txt--Unnamed_310
Caption: combining the ARACNe inferred TF targets and the TF target database (ARACNe_hTFtarget_combined, Supplementary Table **S3**)  Supplementary Table S3
Genes (9): SPIN1 VCF1 ABCC1 GPN1 MCFD2 KCNH6 TNFRSF14 NFE2L1 PLD3

Column: 41419_2023_5788_MOESM4_ESM.txt--Unnamed_311
Caption: combining the ARACNe inferred TF targets and the TF target database (ARACNe_hTFtarget_combined, Supplementary Table **S3**)  Supplementary Table S3
Genes (9): ACTN1 MAP4 WAPL SPPL2B FHDC1 KAZALD1 ADAMTS1 GOLGA2 HBS1L

Column: 41419_2023_5788_MOESM4_ESM.txt--Unnamed_312
Caption: combining the ARACNe inferred TF targets and the TF target database (ARACNe_hTFtarget_combined, Supplementary Table **S3**)  Supplementary Table S3
Genes (9): POLR1C TNKS SQSTM1 SREBF2 KDELR1 GAS2L3 HBEGF LARP7 TRIM7

Column: 41419_2023_5788_MOESM4_ESM.txt--Unnamed_313
Caption: combining the ARACNe inferred TF targets and the TF target database (ARACNe_hTFtarget_combined, Supplementary Table **S3**)  Supplementary Table S3
Genes (9): H4C13 VDR JUP PLOD3 THAP12 SRRM1 EIF3J DCUN1D4 MRPL42

Column: 41419_2023_5788_MOESM4_ESM.txt--Unnamed_314
Caption: combining the ARACNe inferred TF targets and the TF target database (ARACNe_hTFtarget_combined, Supplementary Table **S3**)  Supplementary Table S3
Genes (9): GOSR1 NEDD9 ALKBH1 SSBP3 ESPN POLR3C PFKL JAK1 MAP3K14

Column: 41419_2023_5788_MOESM4_ESM.txt--Unnamed_315
Caption: combining the ARACNe inferred TF targets and the TF target database (ARACNe_hTFtarget_combined, Supplementary Table **S3**)  Supplementary Table S3
Genes (9): NADK EIF4E2 EDEM1 RRBP1 NAE1 PSTPIP2 NUP88 RBP5 ST6GALNAC4

Column: 41419_2023_5788_MOESM4_ESM.txt--Unnamed_316
Caption: combining the ARACNe inferred TF targets and the TF target database (ARACNe_hTFtarget_combined, Supplementary Table **S3**)  Supplementary Table S3
Genes (9): NOAZFP USHBP1 SPOCD1 PRP4K ME2 ETF1 ATP5F1A STIP1 SNRNP70

Column: 41419_2023_5788_MOESM4_ESM.txt--Unnamed_317
Caption: combining the ARACNe inferred TF targets and the TF target database (ARACNe_hTFtarget_combined, Supplementary Table **S3**)  Supplementary Table S3
Genes (9): WDR20 TAF12 UBE2L6 C6orf62 PHB1 STK11 BCKDK OBSCN BGN

Column: 41419_2023_5788_MOESM4_ESM.txt--Unnamed_318
Caption: combining the ARACNe inferred TF targets and the TF target database (ARACNe_hTFtarget_combined, Supplementary Table **S3**)  Supplementary Table S3
Genes (9): STK25 PPP1CC CD14 CCN2 ETS2 EXTL2 MEX3A ARID5B FTSJ1

Column: 41419_2023_5788_MOESM4_ESM.txt--Unnamed_319
Caption: combining the ARACNe inferred TF targets and the TF target database (ARACNe_hTFtarget_combined, Supplementary Table **S3**)  Supplementary Table S3
Genes (9): SP140L BAZ2A STRN4 RNF113A GTF3C3 SYTL2 RPRD1A PDS5A BFSP2

Column: 41419_2023_5788_MOESM4_ESM.txt--Unnamed_320
Caption: combining the ARACNe inferred TF targets and the TF target database (ARACNe_hTFtarget_combined, Supplementary Table **S3**)  Supplementary Table S3
Genes (9): SYMPK ORMDL1 EPSTI1 MGP ZFP36L2 EED TWF1 NR0B2 PSMC3

Column: 41419_2023_5788_MOESM4_ESM.txt--Unnamed_321
Caption: combining the ARACNe inferred TF targets and the TF target database (ARACNe_hTFtarget_combined, Supplementary Table **S3**)  Supplementary Table S3
Genes (9): GRK2 SOAT2 GDF15 TAF6 SETDB1 BMPR2 IMPA2 PHTF2 MED17

Column: 41419_2023_5788_MOESM4_ESM.txt--Unnamed_322
Caption: combining the ARACNe inferred TF targets and the TF target database (ARACNe_hTFtarget_combined, Supplementary Table **S3**)  Supplementary Table S3
Genes (9): RARRES1 TP53I3 TAOK2 HSP90B1 DOT1L CACYBP COPA GBF1 GOSR1

Column: 41419_2023_5788_MOESM4_ESM.txt--Unnamed_323
Caption: combining the ARACNe inferred TF targets and the TF target database (ARACNe_hTFtarget_combined, Supplementary Table **S3**)  Supplementary Table S3
Genes (9): ACRBP IGFBP4 DCTPP1 ITPR3 TBC1D10B WTAP MINPP1 CCNT2 NCK1

Column: 41419_2023_5788_MOESM4_ESM.txt--Unnamed_324
Caption: combining the ARACNe inferred TF targets and the TF target database (ARACNe_hTFtarget_combined, Supplementary Table **S3**)  Supplementary Table S3
Genes (9): ZBTB37 BCAP31 ARPC5 PDIA4 TBC1D22B TPR CCNA2 LRRC14 ZFP36

Column: 41419_2023_5788_MOESM4_ESM.txt--Unnamed_325
Caption: combining the ARACNe inferred TF targets and the TF target database (ARACNe_hTFtarget_combined, Supplementary Table **S3**)  Supplementary Table S3
Genes (9): CD44 USP6NL SMC3 ITGB1 AK2 LAMP1 TGFB1 DGAT2 IGF2R

Column: 41419_2023_5788_MOESM4_ESM.txt--Unnamed_326
Caption: combining the ARACNe inferred TF targets and the TF target database (ARACNe_hTFtarget_combined, Supplementary Table **S3**)  Supplementary Table S3
Genes (9): RNASE7 MTREX TLE3 LTBP3 H2AZ2 RNF7 PTPN12 SART3 AP1G2

Column: 41419_2023_5788_MOESM4_ESM.txt--Unnamed_327
Caption: combining the ARACNe inferred TF targets and the TF target database (ARACNe_hTFtarget_combined, Supplementary Table **S3**)  Supplementary Table S3
Genes (9): ABCC11 KIAA0040 SCAMP1 DDX46 TLN1 RYK GPAA1 PIBF1 ITGB5

Column: 41419_2023_5788_MOESM4_ESM.txt--Unnamed_328
Caption: combining the ARACNe inferred TF targets and the TF target database (ARACNe_hTFtarget_combined, Supplementary Table **S3**)  Supplementary Table S3
Genes (9): CD63 ZBTB39 GTF2H5 TNFRSF10B PCNA IPO7 MYLK2 HSPG2 TMED2

Column: 41419_2023_5788_MOESM4_ESM.txt--Unnamed_329
Caption: combining the ARACNe inferred TF targets and the TF target database (ARACNe_hTFtarget_combined, Supplementary Table **S3**)  Supplementary Table S3
Genes (9): LIMK2 RPL35A MAMLD1 TMEM11 CD74 BCLAF1 ATXN2L CCNB3 NCKAP1

Column: 41419_2023_5788_MOESM4_ESM.txt--Unnamed_330
Caption: combining the ARACNe inferred TF targets and the TF target database (ARACNe_hTFtarget_combined, Supplementary Table **S3**)  Supplementary Table S3
Genes (9): RSBN1 TRAIP PTGES PUM1 SMARCD2 TCAP SUSD6 TNFAIP1 IDE

Column: 41419_2023_5788_MOESM4_ESM.txt--Unnamed_331
Caption: combining the ARACNe inferred TF targets and the TF target database (ARACNe_hTFtarget_combined, Supplementary Table **S3**)  Supplementary Table S3
Genes (9): ARK2N MLX SLC6A6 CD151 ARAF NPFF SPAG5 TNPO2 SFPQ
